Paper: PMC4506402 (part 2 of 3)
Source: Rummagene, which extracts columns of genes from supplementary tables. Genes are given as human symbols even where the study used another organism, and not in the table's order.

Column: 13072_2014_359_MOESM6_ESM.xlsx-HCT116-Additional_File_6_Drug_responses_of_genes_altered_in_tumors; 13072_2014_359_MOESM6_ESM.xlsx-HCT116-Unnamed_7
Caption: in normal cells. To determine the extent to which the epigenetic inhibitors ICG-001 and C**6**  Additional file 6: Drug responses of genes altered in tumors. (XLSX 348 KB)
Genes (1985): GSDMB, PEX11A, P2RX4, APEX1, TTL, MIGA1, PINK1, MYL6, CEBPD, PPP2R5A, RP9, WDR36, MRTO4, HGS, TMEM50B, ELK1, SAAL1, DBNDD1, SKAP2, COX19, PCBD1, SLC9A1, NAA38, MRPS24, NRIP1, PTGR2, PEX11B, C10orf88, ITM2C, CEP135, AHSA1, ZCCHC12, SCARB2, CLIC4, SLC6A9, GATAD2A, AHCY, NRBF2, NHP2, BCAP31, MLKL, PFDN2, PAFAH1B1, EPHA4, SH2B3, CSNK1G2, HSPA5, PAQR4, DNAJA1, CCNE2, NAT14, FANCI, HMOX1, CFL1, CUL4B, RAD51, RBCK1, SMAD4, RUSC1, DDX52, DIPK1A, PCGF6, GOLPH3L, TRAFD1, REEP5, MBOAT7, YES1, CARHSP1, GFI1, BIVM, PMM2, ZNF239, PPHLN1, EIF5A, FIRRM, PGM1, KCTD20, ITPKA, DDIT3, IQGAP1, IGSF3, VCAN, ZNF775, IER3, MYBL1, MFSD1, LYAR, MCM3, HMGB3, FAM8A1, DHRS3, SMU1, SEPSECS, ZFYVE19, SLC25A19, RANBP1, NQO1, CCNC, PPP1R9A, PYROXD1, UBE2M, ATPSCKMT, CRISPLD2, FICD, TIRAP, ZFP36, TACSTD2, DNAJB11, DNAJB9, NQO2, CRBN, CEP78, UBE2J1, DNMT1, RPL34, PISD, INSIG1, LPXN, ZBTB2, ARL8B, GTF3C2, ITGB1BP1, SETD6, ZNF773, DDX50, OTUD6B, RBM3, RPS20, AKAP12, SPRING1, MRPL51, TMEM144, EFTUD2, PSAP, NUDT5, SAE1, HMGN1, RPL7, HERC5, ZNF264, SERPINE2, BAD, APOO, CLTC, RFX7, CCDC34, NFE2L2, IFT38, SDF2, GRB10, NDUFA6, TMEM268, ANKRD9, MRPS35, SERBP1, NDUFA13, SAP30, PAICS, OSBPL10, FAM50A, ASH2L, GALNT12, TUBA1C, C1orf74, PPIE, TNFRSF10A, TIMM8A, HAT1, APAF1, NUP42, UPF3B, TSPAN3, TRIP13, TYMS, ZBTB22, FXR1, EIF3C, ACTR2, SRXN1, HEATR1, IREB2, MCOLN2, DDX55, PWWP3B, TMEM184C, DNAJC9, NMU, HES6, STX8, WDR48, RPS2, HECA, TMEM175, UST, TMEM135, ZDHHC11, SIN3A, INTU, HSPA9, CELSR2, SLC3A2, DNAJC10, BTF3, ESPN, GDI1, PTMA, NUDT7, ZFC3H1, NUPR1, NET1, NUP107, TBCB, MRPL32, BSN, CYBRD1, TSR2, DHX36, NDUFB3, GPR180, DEK, FOXJ3, ZSWIM4, ZNF696, FAF2, RPA3, MKLN1, MBNL1, RELCH, UHRF1, FAM241B, PPP1R11, KLK3, IDS, PPM1M, YIF1A, KIFC1, ATP6V1B2, ARMC7, HKDC1, BEST1, FSTL3, PNRC2, RPL36, ZIC2, ATG12, PRPF4, DDX60L, FOXD4L1, ILDR1, SLC5A8, REXO2, NT5DC2, ANKS1A, RPS25, SRD5A1, TNFRSF12A, CDCP1, TATDN1, LSM7, PER1, MOSPD1, CHST6, COPS5, DRAP1, HDHD2, NCLN, TESK2, ARGLU1, PARP3, PTPMT1, RPS8, TMEM219, HS3ST1, LTO1, PPP6C, TMEM33, POP1, CCDC77, ZNHIT6, RFTN1, MSH2, SEH1L, FANCB, MYL5, CBX5, TMEM167B, PPIA, IFRD1, AUH, SATB2, ACYP1, BLCAP, PRPH, VGLL4, POLA2, ANG, SNRPA, NEK2, ADNP, JDP2, NUP153, MARVELD3, EDEM2, HNRNPDL, ST3GAL6, CMPK1, CPTP, ZNF7, IFNAR1, AEBP2, PLEKHG4, RBM23, BUB3, GOLPH3, FUT6, TMEM208, IRAK1, SKP2, POLQ, BLOC1S2, PPIC, UBE2T, SPC25, LIN7C, UBAC1, EAPP, MYC, MED9, TMEM38A, WASHC3, WDR75, UBA6, SACS, IGFBP6, CKAP2, ELOB, CCDC43, YBX1, RPL22, IFIT1, SF3B3, MAN1A1, ADA, EPAS1, ZFYVE21, FKBP4, ILK, MCM4, RBM12, BTBD6, GTF3C3, SLC25A1, GTSE1, COX7C, SMPDL3B, MTHFD2, DPF2, MINDY4, TJP3, EMP1, CRYZ, ZNF860, KLK6, NME4, GDPD5, TTPAL, BOLA2, C1orf115, ADM2, AGK, ELL3, PAXIP1, EIF3J, NCAPD2, SESTD1, PLEKHA6, BKGD, SLC38A2, AARS1, EIF3K, BBLN, EAF1, ARL4D, DCTN4, CIRBP, CCDC86, CLIP2, SLC1A4, ZNF195, HAPLN3, IFI6, GNG12, VIRMA, TOR3A, FOXD4, GOLT1A, NT5C, BFSP1, CTDSPL, INHBE, ZSCAN21, TNFSF9, EXTL3, DPP4, UNG, CASP6, SMYD3, PDK3, PLA2G2D, UBE2G1, SEMA3F, NSMAF, KPNA2, SLC19A2, WDR72, STXBP3, KLK7, PPP1CA, CDC42EP2, DNAJA3, GABARAPL1, GLIPR2, CD55, CLCN3, GINS2, ANGEL2, EHD4, AMH, SMG5, EIF3D, ASNS, ETFA, TUBA4A, PDIA6, MAPKAPK3, TRIM24, PHGDH, UBQLN4, DERA, COXFA4, ACO1, MICB, TIGD2, FKBP5, AMOT, POLDIP2, FZD4, UFM1, XTBD1, HCFC2, SORD, PELI1, TXNDC15, FOXQ1, FAM114A1, SAP30L, MAOB, OXR1, WNT16, TOMM70, CLCN7, AVPI1, MAPK9, PABPC1L, CD164, HELLS, ISY1, DUS4L, CEP83, PILRB, ATP5MJ, AIDA, ATP5PB, VAMP3, EIF5B, OCIAD2, CHPF, FTH1, PPP2R2A, EIF1B, MCM10, NIFK, OTULIN, ARL4A, ASXL1, PFDN1, KLK8, IFI35, SSR1, VAMP5, HDAC2, EIF6, TSEN2, THAP10, AHR, BRPF3, ANAPC1, CHST15, SQSTM1, VPS37A, RAB18, LMTK3, TGFBR3, TBP, FJX1, PDZD8, ID3, SEC61A1, PGAP3, GRSF1, NIF3L1, PEAR1, GOLM2, YPEL5, KCTD15, MAP4K1, CALR, SOX4, FBXO33, KLF5, FASTKD2, ZNF83, NOC2L, AP2M1, ZNF185, SH3RF2, B4GALNT1, STC2, CETN2, AZIN1, NAGK, SLC20A1, CARS1, TUSC2, MRI1, NARF, ODAD2, LYPD6B, POLR3A, SNAPC4, SACK1H, SSX2IP, BRCC3, SLC38A9, ZNF318, RAB8B, CHAC1, GPR108, RPS16, KLHDC2, DMKN, MCM8, TFB2M, PGRMC2, LPP, TMEM44, CHLSN, GOLT1B, SERTAD2, INTS5, RPL28, TMEM154, CCDC110, SPINK2, ARAP3, SLC7A5, DDX51, FLAD1, AK3, STAG1, AVEN, EBP, RPL6, FANCG, UBR2, NSUN2, PDHB, SLC39A10, LSM2, ZMYM2, GNG7, HAGH, KIF14, TM9SF1, CPE, HSDL2, PRPF38B, ZNF165, SF3B2, DAZAP2, KCTD14, CRB3, AKNA, LDAH, SCPEP1, TUT1, NAGPA, ISG20, PLEKHB1, SLC7A11, CDK7, C1orf198, METTL1, ZNF738, POLR1D, AHI1, SQLE, RPS15, ATP5F1B, NT5E, IRF2BP2, HSPE1, HSP90AB1, GAS6, ST3GAL5, TJAP1, DDX46, ASCC2, FBXL12, CTSV, AHCYL1, PI4K2B, PVR, GNPAT, HINT1, TRIM2, LAPTM4B, TCTA, WDR53, RPL36AL, CIBAR1, PTP4A2, PHF10, LEPROT, UBR5, PDCD2, GFUS, ASAP3, PSMG1, C5orf34, MVD, CNPY2, RPL23, APOBEC3F, RYBP, YRDC, ASB9, TNFRSF10B, NCAPG, CKAP2L, MAP7, PCNA, B3GNT5, PTS, POLR3E, PUS7L, SH3GLB1, VPS72, ENOPH1, C6orf47, SEC23A, CLN3, CS, CDT1, SLC16A9, PSME4, ITGB3BP, NECAP1, PARP1, TIMP1, ENY2, MCM5, C3orf38, DXO, AHCTF1, UTP18, CSF2RA, MAGEE1, ACSL3, LBR, FAM120AOS, UBE3B, ENSA, NSUN4, FSAF1, SNX4, RGS16, RPL23A, TANK, GSS, HMGCR, CDC50A, CD82, RSU1, XPO6, EIF2S2, RABEPK, CTSZ, SOX9, GBA1, KIF15, TTC38, DDX28, HPCAL4, MRPS30, PSMB7, CGNL1, TMEM165, KRT15, SEZ6L2, FXYD1, POLD1, LIN54, CLDN7, CKB, FUT3, FAM13B, TXNL4B, PKIA, DACT3, ZNF559, CCNF, B4GALT1, BZW2, ZDHHC14, CLN8, MED30, TRIOBP, TACC3, CCNG1, FZD6, SMN2, ARMC1, NUP93, BARD1, MAT2B, PTPN11, ISCU, SGCE, ZFAND3, STAT6, SEC11C, TMEM127, PLPP3, SPPL2A, PHF5A, ELMOD2, METTL2A, CXXC1, DMGDH, POLR2I, PNPLA6, DTL, MDH1, TBCE, NUDT9, MGST3, SEC31A, SNTB1, SAT2, TWF2, ADAM17, KIF20A, CYP24A1, HADHB, DUSP3, EVL, KANK2, FNTA, SNRNP40, NISCH, SIK3, RAB26, ESPL1, RASSF2, VASH2, VPS52, UBE2N, PPRC1, MATR3, PBK, NARS1, KCNG1, GALK1, KLK10, PIMREG, DCLRE1C, HYAL1, TRAK2, SPIDR, CPOX, PSPH, EIF2S1, DGLUCY, RB1CC1, RBBP7, NOL3, YIPF3, RHOA, POLD4, EPHX2, TUBE1, GARIN5A, HINT2, MCM6, MRPS5, ADD1, FKTN, ZSWIM6, YPEL3, TLCD1, GNL3, PDCD4, ARID5B, TFAM, ADAM9, TIMM10, CANX, POFUT2, KDELR3, FABP5, ZNF473, RBIS, UPP1, EIF4A3, PLSCR3, POM121C, YIPF5, NDUFV2, TRMT1, FAM43A, USP5, ATP2C1, TTYH3, INPP5A, BRD2, CHMP2B, PPP3CB, FH, SLC25A39, PRRG4, ENDOG, KLF4, MSI1, SIRT4, LPIN1, STARD10, DNAL4, VAMP8, DHX15, SIPA1L2, ALCAM, TENT5A, SERPINB5, SCNN1A, CASP9, HIBCH, PLS3, ZFAND6, TMEM131L, BUB1, RPL7A, RAB5IF, CSNK1E, PRMT2, MED29, ATAD2, NUSAP1, MTCH1, FAAH2, OGDHL, KLHL35, PRSS3, MGST2, CYRIB, RBKS, MFSD11, NUCLEOLIN, S100A3, TMED9, RIPK1, DUSP5, METTL13, POLR3C, NDEL1, LARS1, FLNC, SACK1D, YTHDF1, COMT, FXYD6, PDSS2, DMTN, RBP7, EIF2B4, RPS6KA1, STRADB, PHF13, CYP27B1, RBPMS2, NEURL1B, NRP1, OSGEPL1, TSEN34, TCF20, NBN, CD151, CRLF1, FZD7, EPOP, CKMT1A, CD164L2, ABCC3, NIT1, KLK4, CCT2, RNF44, DLAT, PCSK7, SIRPA, TSLIG3A, SYMPK, TRIT1, CAVIN1, UQCRQ, YWHAG, CTSC, LMNB1, SEMA6B, DOLK, FHOD3, DPM3, RETSAT, C1GALT1, KIF22, MID1IP1, CENPU, RPS19, RAET1L, YEATS2, ZBTB5, PSMD1, SWAP70, RPL5, KLHL29, DPAGT1, NOL8, NXT2, RAB3GAP1, DHRS1, SDSL, MESP1, BACE2, PRUNE1, RAB38, HSPA1B, NAXE, FGFR3, CDC25C, COCH, PABPC4, VPS18, PTK6, RTRAF, ZZZ3, SRI, CHMP4A, ACLY, LIPA, UQCRFS1, ZNF385A, CTR9, PAFAH2, MSX1, UCHL5, ASPM, OSGIN2, RAB22A, SPATS2, KAT2B, GGH, RABAC1, S100A14, RPS13, COQ9, LGMN, SLC35A2, CCNL1, ASCC1, RGMA, FBXO5, SUMF1, POLE2, PACC1, TRAPPC1, SRM, TAGLN, AKTIP, SUMO2, SERINC1, HOXA9, GNAI1, ERI1, PDLIM5, CYP4F22, ITPRIP, RPL3, SESN2, NDC1, SLC29A4, UBLCP1, TXLNA, KIDINS220, MMS19, EWSR1, GAD1, ZFAND1, PDCL3, CENPA, PRMT3, CFLAR, CYB5A, GLS, TICAM2, MRPS10, ERI2, CKS1B, MEX3D, MT1E, METTL3, CYCS, CEMIP, NXF1, ALKBH6, ABCB6, NKD2, PNPT1, HACD2, RGS2, PTRH2, DDX41, UBN1, RBSN, CD46, EIF3I, EEF2, BLMH, DHX40, LDLR, TAPT1, ATP5F1E, STOML2, LHFPL2, C8orf48, USP49, MACROH2A1, NMD3, COX6C, IQCC, UNC45A, PITRM1, PTOV1, RAD1, TECR, APH1A, CHTF18, CAMK2G, ARFIP1, TMBIM4, FGF19, CALB2, POGLUT3, KLHL13, CGGBP1, HLA-A, FLNB, MRPL40, RCC2, CA11, GLRX, PPM1K, ERCC5, CPNE1, TAF4B, LYRM1, RPL27A, NAPEPLD, MT1X, ACOX3, SERINC2, SLC25A15, ALDH2, KIAA2013, SH3BP4, HDAC3, MSTO1, RTTN, KCTD5, RUVBL2, PCK2, CSE1L, FUT1, PRPF31, DNAJC15, EXOSC2, GTF2F2, PRKCZ, WDR1, LMNB2, UIMC1, MPP7, ATP6V1C1, TMT1B, ATP5PO, PIGV, EIPR1, KRT7, DCTN3, TRIM5, KIF11, MYEOV, EEF1D, EME1, ZSWIM7, QSOX2, NDUFB7, TMEM267, FDPS, GTF2H5, TSPAN7, CPAP, LMBR1, SYTL2, ARK2C, ANXA3, TBK1, IFNGR2, RABGGTB, RBMX2, BMP4, MAPK3, XYLT2, TMEM67, CLNS1A, EIF4B, ERCC6L, GOLM1, NAP1L1, ARPC1B, CDCA7, ELOVL5, VRK1, ZNF77, SBDS, CDC42EP1, ARID3B, FAM234A, TLE3, PSMG4, HDAC4, DMTF1, NOL6, COMMD7, ALG5, GATA2, ABHD10, ZPR1, MSI2, COX7A2, LEPROTL1, JOSD1, FCGBP, RASD2, SNRNP27, WDR41, PLEKHG6, CYB5B, EPM2AIP1, KIF20B, RNF14, RAB8A, BLTP3A, NRAS, ZNF697, ARFGAP2, PLEKHF1, HMGB1, U2AF1L4, GTF2H3, TRMT112, CASP2, POFUT1, RASA1, GSR, SPAG9, SRRM1, C1orf174, MMP7, VDAC1, ZNF786, LCMT1, FSCN1, PLS1, CDKN3, SLC35A1, B4GALT7, TRIM25, AKR1C3, MTX1, MRPL58, GINS3, KLHL8, FASTKD4, WDR4, URM1, LRPPRC, MAEA, CALM3, SDAD1, EIF3B, RSBN1, PHAX, PDE3B, CLCF1, C2CD2, CTNNA1, ERGIC3, BCL2L13, TSEN15, SLC25A22, NGDN, VMA22, LIFR, HSPA8, ALDOC, EIF2B2, B3GALT6, SERPINE1, WDR74, CDK6, ASAP1, TPMT, COG6, RFC4, WDR54, TAF1D, MMP23B, EI24, GPT2, DSTN, MT1G, TCP1, ZBED2, DIABLO, PRMT5, PIAS2, ANXA5, CDC42BPA, SEMA3C, LAMP2, PHTF1, PGK1, STX10, GEMIN4, DDIT4, THG1L, PAAF1, LIAS, NFKB1, STRBP, TOP2A, XRCC3, CHD6, SRP14, CHMP4C, HES2, CAP1, DENR, TP53INP1, ZDHHC6, TGFA, CMTM4, CHD1L, TGOLN2, NPW, C7orf25, CCT6B, HNRNPM, XAB2, IL17RB, CFAP298, SLC2A12, CDC34, KTN1, HROB, CDC16, UBIAD1, KITLG, PRNP, FAF1, ZZEF1, ALOX12B, DHX34, NUP43, SNX24, ZNF202, MTHFD1L, NFXL1, UBE2D2, WDR55, PTTG1, IDH3A, GLTP, ZNF680, BTC, SHPK, PLAU, RPP25, DDOST, ILF2, DISP1, TMTC4, MT2A, RPL10A, RPP21, SLMAP, ANKRD10, RBM15, ITGA2, TBCD, MCCC1, CDS1, BCAR3, FAM162A, DCTD, PSMA3, APLP2, RUNDC3B, HSD17B11, TOMM5, PITX1, CHEK2, MYDGF, CEBPB, LYG1, BEX2, ATP5F1C, ANGEL1, VBP1, B3GNT6, ANAPC4, SDR42E1, SLC12A8, SPAG5, NKTR, HSP90AA1, SLC35A5, GALNT11, ZNF608, RPL7L1, SLF1, HSF2, FBXO3, CPNE8, NACA2, VPS28, H1-2, EPDR1, NUDT1, TTK, PCLAF, PBX3, PLPP6, COX7B, SLC16A14, LITAF, TENT5B, NASP, LDHB, CBX4, FUT4, MPP1, TMEM182, SUMF2, COIL, SDHD, CHAF1A, CHURC1, DGCR2, PIGX, EIF2B3, STX12, EIF4EBP1, SLC35F5, ARPC5L, CENPQ, POP7, IL18, ZNF23, CNOT9, GPN1, POLR2G, NUP188, CWF19L1, CBX2, RPS15A, S1PR5, FGFR1OP2, CA8, SLC24A1, SPATA20, RANBP2, TTC39C, CYP4V2, ZBTB42, TMEM14A, SAC3D1, DKC1, SMNDC1, LAMC2, RPF1, RILPL2, NIP7, ZNF213, QDPR, MPPE1, HACD4, SAFB, DDIT4L, PCTP, PSTK, NBL1, DDX49, TK1, TFDP1, LACTB2, ALDH9A1, H2AC6, RPIA, E2F4, MELK, LRRC14, HJURP, ZNF558, HERPUD1, PNPO, UBB, PIGT, CDK2, ADPGK, MTHFD2L, PCSK9, BCS1L, MAPK1, ATP11B, AKIRIN2, MRPS15, DDX27, ACOT9, RAD54L, NDUFA2, SOCS6, TMEM179B, ENC1, CDH3, NDRG3, AURKA, WWP2, DSN1, ACP2, IRX3, SQOR, TGIF1, DMXL1, RBM24, THOC3, USP38, PRDX1, TMED7, MPL, TMEM54, LCN2, MNAT1, CRABP2, POLR2H, TRIM65, FAM24B, DPYSL3, MSRA, HSPH1, NUP210, F2RL1, AXL, OSBPL8, RRP8, SYNJ2BP, ETF1, RNASE4, CDC37, WNT7B, SGO1, RUMY4, LONP1, DDT, MXD3, ANKMY2, TIMCC, ECHDC2, LAMP3, RAB29, APRT, SPC24, RIOK3, AGBL5, RER1, ETS1, DDN, ETNK1, ALDH3A2, FGF9, CFAP119, ITGB5, CCNB2, SNCA, TUBG1, SOCS2, DYNLRB1, CCPG1, PHB1, GRAMD2B, TESC, ATAD3A, LYN, CASK, SLC25A23, CAPN2, FLVCR2, PXMP2, DCBLD1, NIBAN1, AIG1, DKK1, UGP2, NSMCE4A, ARHGEF19, CACNA1H, MED10, CDKN1A, ZNF770, SLC25A20, RETREG2, FAM171A1, STK36, LHFPL6, PPP1R14C, MARCKSL1, PSMC2, SEMA4D, METTL5, TPP1, AP1S2, CUL4A, SEPHS2, ISOC2, MAPRE3, ADORA2B, TMEM125, MRPS34, BTG1, TIPARP, PTPRF, RPL26L1, NME7, ATF4, DFFA, PRPS2, PLK4, PERP, POLR2C, PIN4, STAT3, SEC23B, CDC5L, CLTA, MRPL35, UTP6, UQCRC2, GCNT3, CCND1, EIF3M, SCNM1, IARS1, GNB1, ELL2, FEM1C, PEX5, GIT2, MYOM2, COX5B, FAM161A, ASNSD1, MSN, PFKM, TMEM62, RRAGD, CAP2, GNG5, EOLA2, SFXN4, RINL, S100A11, FUS, MTMR9, XRN2, HMGB2, SND1, MAPRE2, RPA2, RDH5, TNFAIP8, PIH1D1, GLUD1, SLC39A1, ZSWIM1, CORO6, TNPO3, NOP58, ARL16, HOXA5, SASH1, MAP3K20, KIFC2, ABCD3, TXNDC12, AGA, SLC27A2, SLC35D2, PLAUR, YARS1, SMC6, ATP13A1, ABI2, STAMBPL1, ZNF26, RAB1B, CRIP2, GNE, EDF1, CNN3, TMEM59, BANP, RALGAPA1, STX16, MTAP, FAM91A1, GHITM, RPN2, WBP2, MYO3B, ZNF121, BMERB1, PES1, DNASE2, ARHGEF18, PRKCA, ALG9, RAB11A, KMT5B, DNAJC12, STRAP, ACAT1, TFAP2C, PPFIA4, RHBDF1, TBC1D20, RIMOC1, PCYOX1, NCSTN, IMPA2, SLC7A1, TMEM43, TSC22D3, ELF4, TROAP, PIERCE1, RELL2, MOCOS, CDCA7L, SCYL2, RAP2A, CKS2, LRATD2, ZNF12, HASPIN, STX3, RSL24D1, KRT23, AP3M2, NEU1, RPS27A, RRM1, GGPS1, SULT1A1, PTGS1, CERK, WDR12, ASF1B, ELMOD1, KIF1B, NXT1, AVL9, HACL2, OPTN, GPX8, KCNK6, RAD23B, ELFN2, VPS4A, TRAK1, CTHRC1, RUSF1, BOP1, DHRS4, CLK3, TOPBP1, LIG1, RPP40, AMMECR1L, CEP43, SMARCD2, PPP2R5E, CALM1, REXO4, HEATR6, CMBL, SLC4A5, MAP1LC3B, SYNGR3, RPS6KB1, PMAIP1, GDF15, PSPC1, SMARCD1, RPSA, GABARAPL2, SLC35B3, YTHDC1, MSRB3, STK26, TUBA1B, AIF1L, CUL1, MLH1, CALHM2, EIF2S3, TMEM69, PTPRM, INTS1, TMEM41A, DOLPP1, CUTA, FANCE, GALM, RNF182, JAZF1, AMT, MORF4L2, CREG1, SLC16A12, NOLC1, CUEDC2, UCKL1, RBMX, ULBP1, PHLDA1, SSTR2, NUP88, STOX1, PTGES3, SLC12A9, NCBP3, TTC33, THOC1, SRPRB, BCDIN3D, TRNP1, KAT2A, PPP1CC, RNASEH2A, CBR4, SGPL1, TAF15, DHRS2, NUDT22, NOC3L, APLP1, PPP2R5B, PDIA5, DTD1, SLC35A3, HDHD3, CDK5, IGF2BP3, DPM1, C19orf33, FZD1, MOSPD3, OSER1, DNTTIP1, TUBB, ZDHHC16, LAT2, OLFML2A, PLAGL1, MTF2, XPO5, HSD17B6, E2F7, LZIC, ZNF148, CLBA1, HSPA4L, HOMER1, EARS2, EPS8, LDHA, DPY19L1, ARC, NCAPD3, C8orf33, STOX2, DDX23, METAP2, HLCS, PSME3, ZNF425, CALCOCO2, PRIM1, NADSYN1, SHISA5, PPIH, SH3BGRL, CIB2, GOT1, CCDC32, C11orf24, PFDN6, ARRDC4, AARS2, BRCA1, MSL1, CYB561D1, RALGAPB, TBC1D9, WWC1, MRPL41, NXN, SGK1, PPIL6, SKAP1, PARVA, ZNF142, DMAC2, SNW1, RSBN1L, GLA, TMEM39A, SINHCAF, SIDT2, TOMM40, EZR, LYPD6, SHCBP1, PSMC3IP, GTF3A, AZI2, EHD1, E2F2, VKORC1L1, CAT, SKP1, INTS8, AP3S2, CHAF1B, SNRNP70, NUP62CL, MAPK6, KLF2, COPZ1, RNF114, SRGAP1, MRPL50, CLIP4, DRG1, FANCD2, TTC27, NFE2L1, CLK2, ZNF629, NAPG, PHLDA2, SNX7, CKAP5, NACA, ZSCAN16, SYCE1L, CD276, HDGF, DEF8, CREBZF, CCNI, PDCD5, ULBP2, UGCG, TEX10, TIGD5, LAMC3, TRIP6, LSM6, TSPAN9, PALS1, RRN3, TMEM147, EEIG2, CCNDBP1, B2M, MYO5A, RFC1, HADH, MED25, PIF1, ZNF721, CDC6, ABHD17C, MKRN1, MT1A, GEMIN6, PCOLCE2, DNAJC25, NEK1, GLRX5, PRDX2, SMARCA1, CAPZB, DOP1B, MRPL17, MRM2, TMBIM6, F2R, CCT3, INTS6, MORF4L1, ALKBH7, BPNT1, REEP1, GMFB, SMARCA5, PRPSAP2, BIN1, MXD1, PARP12, EIF2A, BCL2L1, ATRIP, TNFRSF1A, RAB5C, DCLRE1A, TUBGCP5, NFKBIE, SAMM50, OAZ2, RGS10, ENTPD6, MORN4, RBM17, TMEM79, LYRM7, SPIN4, MRPL18, AIMP2, THAP12, APPL2, STIP1, TRIB3, TMEM39B

Column: 13072_2014_359_MOESM6_ESM.xlsx-PANC1-Additional_File_6_Drug_responses_of_genes_altered_in_tumors; 13072_2014_359_MOESM6_ESM.xlsx-PANC1-Unnamed_7
Caption: in normal cells. To determine the extent to which the epigenetic inhibitors ICG-001 and C**6**  Additional file 6: Drug responses of genes altered in tumors. (XLSX 348 KB)
Genes (39): ANLN, SDHA, PA2G4, SRP68, PDSS1, ALPP, OAZ2, UBE2Q1, NKX6-2, SPAG7, UBE2T, PDHX, CHST13, TSLIG2, ZNF362, AMDHD2, SNRPD1, MRTFA, MSN, TBCE, SNX10, ADSS2, SNX3, OCIAD1, PPP2R2C, PDCD6, ENSA, DENND5A, PAICS, POLE2, TMEM106C, DYRK4, PACC1, ALPG, DNAJC8, COPS5, TCF7L2, CYP1B1, MAP3K12

Column: 13072_2014_359_MOESM6_ESM.xlsx-PANC1_HPNE-Additional_File_6_Drug_responses_of_genes_altered_in_tumors
Caption: in normal cells. To determine the extent to which the epigenetic inhibitors ICG-001 and C**6**  Additional file 6: Drug responses of genes altered in tumors. (XLSX 348 KB)
Genes (184): KREMEN2, SMAD6, DDX43, DHRS3, SFN, ZBTB42, EPCAM, TSPAN18, BARX1, ARHGAP4, ASRGL1, JHY, SLC47A1, PRRT2, HOMER2, DACT2, INHBB, ZNF219, CLIC3, MBP, SUSD3, DOCK10, GSTO2, F2RL1, IL18, RAVER2, CCDC88C, FBXL16, WNT7B, PNMA2, ASS1, SLCO4A1, KLHL35, CRACR2B, COXFA4L3, CHST15, ZDHHC23, CDCP1, PDZD4, CHD5, MEGF6, SACK1H, LIPG, ADORA2A, ALPG, ISYNA1, NIBAN1, JUP, KLHL4, CLDN7, ASAP3, RESF1, MERTK, ZNF558, APOC1, TSPAN15, IMPA2, LRRC56, E2F5, RCOR2, ELOVL2, NRROS, DISP2, GSDME, TFAP2A, KIF1A, SLC29A2, CD70, CTSV, SLC45A1, IFIT2, BACE2, ISG20, RAB6B, KLF11, SOX21, CHD7, FBXO2, BGN, HOXC11, MAP7D2, RBP7, PALM, MYEOV, FOXL2, VAMP8, PDE3B, STRBP, ADORA2B, ANXA2R, TSTD1, SUSD2, GPRC5C, CCM2L, LYST, CCND2, CEND1, GATA5, TRAPPC6A, HAS3, DLL3, FAM241B, CD24, TSPAN13, SORL1, CORO6, SOX4, NUP210, UPK1B, EVPL, KRT19, SCNN1D, TM4SF18, SPINT2, ACTA2, EFNA1, SOX18, ABLIM1, PLAAT1, SLC35F3, NREP, TSKU, DLK2, BEGAIN, MSX2, KCNQ2, SH3RF2, BIRC3, PLS1, LFNG, CABLES1, KIF21A, SLC29A4, GAL, ZNF365, MATCAP2, PLCH2, PRTFDC1, PLAAT4, ANO9, CLDN1, PRAME, NKX6-2, EEF1A2, CCNJL, PDX1, RTN4R, PLCE1, ABCA3, SYTL2, FAM89A, HOXB8, CACNA1H, L1CAM, ZP3, SLC16A5, PCOLCE2, PPL, FAM174B, SCNN1A, ALDH1A3, HES2, RASD2, LAMC3, CCBE1, RBPMS2, DPYSL4, EBI3, MXRA5, HBQ1, NTSR1, BCAT1, PITX1, SLC16A14, CIB2, ANKRD1, ZNF467, CX3CL1, SEZ6L2, YBX2, KAZALD1, NEO1, LPAR2, DBNDD1

Column: 13072_2014_359_MOESM6_ESM.xlsx-PANC1_HPNE-Unnamed_4
Caption: in normal cells. To determine the extent to which the epigenetic inhibitors ICG-001 and C**6**  Additional file 6: Drug responses of genes altered in tumors. (XLSX 348 KB)
Genes (384): COX7A1, SPACA6, MMP19, GDF6, FAM228A, AEBP1, SLC7A2, CFH, ZEB2, RPS6KA2, SLC1A1, BMPER, ALDH1A1, INSYN2B, FNDC4, IFI16, PRR16, MR1, FAM89A, EDA2R, SUGCT, KLF12, NAV3, TTC39B, LOX, FMN2, COL12A1, ARMCX2, SNAI2, PTGER2, CNRIP1, PAMR1, BGN, SRPX, CALCR, CARD9, GJA1, ECM1, ARHGEF10L, CYBRD1, ALPL, ZNF618, SERPINB7, TLE4, PDCD1LG2, PSCA, STC1, ADAMTS2, CLEC11A, UCHL1, RANBP6, ARHGDIB, HTRA3, C14orf132, DAB2, RFTN1, CARD16, ADAMTS12, PCDHGB5, BATF3, ADAMTS1, FLT3LG, SEL1L3, WNK4, PLPP4, YPEL3, APBA2, AK5, SLC43A1, STS, ADAMTS7, FOXN3, CDYL2, ITGA1, CDH4, ALPK2, FGD4, KCNE4, LTBR, JPH2, MSC, TLR4, CPS1, TMEM98, ADGRA2, TRIP6, S1PR1, PARD3B, TBC1D19, INSC, PRSS12, VGLL3, TMEM204, NREP, KRT34, SEMA6D, IL7R, PTGS1, SGIP1, SLC8A1, MAP1A, CD248, HAND2, CORO2B, SERPINE2, KRTAP2-1, ALDH1L2, PTPRM, MEIS1, DSE, IRX2, CDKN2A, GBP1, CDKN2B, CD4, HIC1, AOX1, CA12, AKT3, KCNK2, PCDHGB4, RGL1, ARL10, COL3A1, SASH1, NAP1L5, FBLN5, FABP4, GALNT5, PRR15, TTLL11, TRIM58, CASP1, MME, CPED1, ARSL, KLF5, TRPC6, OLFML3, FBXL7, NIBAN1, TNS1, SNTB1, TUSC3, PPP2R3A, MLLT3, PDGFRA, ATP10A, SCN9A, PRRX1, NLRC5, RCAN2, COL6A3, NFATC4, PTPRG, TRPC4, GLT8D2, EMILIN1, TFPI2, LCE2A, ZNF880, FLRT2, CASS4, F2RL2, GMFG, COCH, COL1A2, CARMIL1, ANKRD34A, LIMS3, BICC1, NNMT, LIN7A, GPR161, FKBP7, LAMA2, LRRN3, CCDC80, BEX1, CD274, ABTB1, GREM1, FLI1, TNFRSF19, CDH13, GCNT1, MOXD1, SLC2A3, CFAP251, COL5A3, SARDH, HERC3, PTN, CRACR2A, MYO1D, EVA1A, COL8A1, RGS4, TMEM47, THBS2, EPB41L3, ZBTB47, HS3ST3A1, MN1, C5AR1, KDM5D, SPON2, DGKA, HHIP, COL16A1, LRRC32, FAM50B, SEMA5A, CALHM5, KCNS3, GLIS1, VEPH1, ACTA2, FAM167A, FAM162B, SPOCD1, TRIM22, CORIN, CCDC85A, TMEM200B, ANGPT1, COBLL1, ARHGAP22, ZBTB16, ACTG2, ULBP2, SRPX2, TCEAL7, NEO1, MFSD2A, KITLG, HSPB6, CRMP1, LDOC1, FGF1, SLFN5, BTBD6, DDR2, NID2, FRMPD4, LRRC17, TIMP4, LPXN, PLAC9, APCDD1L, CLEC3B, FAP, HRCT1, PLCB4, SH3TC1, TMEM168, BTBD19, NPR3, OR2W3, DAAM2, RNF144B, SLC7A11, LRIG1, BCAT1, AGTR1, SERPINB2, HS3ST3B1, DPF3, MMP1, GSDME, FBN1, MEOX2, CDK14, KLF9, EBF1, NXPH4, DLC1, GRAMD2B, NEGR1, LAMA1, PRTFDC1, PSG4, ITGA4, TCF21, GLI3, DCN, ELOVL6, RBMS3, PHETA2, SYTL3, RPS4Y1, DDX3Y, DOCK10, ANKRD1, PSG5, BDNF, FAS, TMEFF2, TNFSF4, EIF1AY, CAVIN2, LUM, ISL2, GABBR1, PDGFRB, PLAT, TICAM2, MAGED4B, CAMK4, PRR5L, TMTC1, GPR3, IL1RAP, DNAJC6, SLIT2, CLMP, TWIST1, DNER, MRGPRF, CARD6, CCBE1, FN1, ZFHX4, CMKLR2, TMEM200A, SLC17A9, DUSP10, CNN1, NTM, LOXL3, VCAN, FRRS1, IFFO1, CCND2, NOTCH3, ADAMTSL1, CDA, ABI3BP, APBB1IP, MPP3, APBA1, ADAMTS6, MAP3K7CL, PGBD3, NLRP1, LMOD1, FYN, FABP3, COL4A1, MAN1A1, C1R, LRATD1, INHBA, DSC3, RNF150, INPP4B, LOC728392, H2AC20, COL4A5, CHSY3, C5AR2, CHST2, ARMCX1, SLC2A10, CCDC68, GYPC, ITGA11, ZNF804A, WNT5A, SERPINB8, PLXNA2, BATF, MOCS1, PCDH9, HLX, NGF, MAGED4, KCNJ8, IFI44, PAPPA, FST, HMSD, FOXE1, NEDD9
